Paper: PMC11866873
Source: Rummagene, which extracts columns of genes from supplementary tables. Genes are given as human symbols even where the study used another organism, and not in the table's order.

Column: 13046_2025_Article_3334.nxml-Table_1-Gene_name
Genes (13): HNRNPL, VIM, PTMA, HNRNPU, SF1, HSPA8, TLN1, H2BC15, APP, ACTN4, API5, ARF1, CAPRIN1
